Paper: PMC8490294
Source: Rummagene, which extracts columns of genes from supplementary tables. Genes are given as human symbols even where the study used another organism, and not in the table's order.

Column: v1.xml-Table_1-Unnamed_0
Genes (7): GSTT1 SULT1A1 SULT2B1 UGT1A4 UGT1A5 UGT1A6 UGT2B15
